Paper: PMC11333168
Source: Rummagene, which extracts columns of genes from supplementary tables. Genes are given as human symbols even where the study used another organism, and not in the table's order.

Column: 43587_2024_639_MOESM3_ESM.xlsx-Table_S2-Unnamed_5
Genes (17): RSPO1, EGFR, S100A12, EPHA2, NDST1, WFDC2, LEP, CHRDL1, MMP12, CD14, GHR, CDH3, LMAN2, IGFBP2, GDF15, DLK2, ITIH3

Column: 43587_2024_639_MOESM3_ESM.xlsx-Table_S3-Unnamed_4
Genes (21): ATG7, IGFBP2, NODAL, C3, HAVCR1, MMP12, NDST1, TCN1, ITM2C, TP63, EPHA2, RSPO1, EGFR, BAG5, S100A12, REG4, PAPOLG, CDH3, PSMB6, GHR, CD14

Column: 43587_2024_639_MOESM3_ESM.xlsx-Table_S4-Unnamed_4
Genes (18): IGFBP2, S100A12, NDST1, TCN1, TP63, HAVCR1, RSPO1, GHR, REG4, EGFR, PSMB6, PLA2G2E, CD14, CDH3, PAPOLG, C3, ATG7, MMP12
